Paper: PMC9540693
Gene lists read by software from the paper's tables and supplementary files (Rummagene). Names were converted to human gene symbols, whatever the organism studied; row order is not kept.

Column: 13075_2022_Article_2915.nxml--Gene
Caption: Total RNA was extracted from skin tissues harvested at **2**  Primers used in the RT-qPCR analysesIL-2INF-γIL-4IL-10IL-13IL-17AIL-6α-SMATGF-β1COL1A1TIMP-2GAPDH
Genes (8): IL13 IL17A GAPDH IL4 IL6 COL1A1 IL2 IL10
